Paper: PMC2667866
Gene lists read by software from the paper's tables and supplementary files (Rummagene). Names were converted to human gene symbols, whatever the organism studied; row order is not kept.

Column: v1.xml-Table_3-Marker; v1.xml-Table_4-Marker; v1.xml-Table_5-Marker
Genes (6): BRCA1, ESR1, RASSF1, RBP1, S100A6, SCGB3A1
